Paper: PMC6403248 (part 3 of 5)
Source: Rummagene, which extracts columns of genes from supplementary tables. Genes are given as human symbols even where the study used another organism, and not in the table's order.

Column: 41467_2019_9028_MOESM8_ESM.xlsx-gene_sets-Unnamed_113
Caption: 19 M2, and 14 M3 patients relative to normal bone marrow cells (n = **5**)  Supplementary Data 5
Genes (35): DGKA DOCK11 EFHC1 GLCE H2AC6 H2AJ HCST HJURP HPS5 IL1R1 ING1 JUNB KDM6B KIAA1143 KMT2E LAMA5 LGALS1 MAP3K11 MCM6 MON2 NCAPG NF1 NIBAN1 OGT PDCD1LG2 PDK1 PHB1 RAB7A RAD54L S100A8 SKAP1 TMEM205 TMEM255A TNIK TP53INP1

Column: 41467_2019_9028_MOESM8_ESM.xlsx-gene_sets-Unnamed_114
Caption: 19 M2, and 14 M3 patients relative to normal bone marrow cells (n = **5**)  Supplementary Data 5
Genes (35): DHRS11 DOCK5 EGR1 FAM168A GLMN H2AC8 H2AZ1 HDC HMMR HSCB IQSEC1 IRAK3 KDM5D KDM7A KIF11 KRT18 LAPTM4B LPAR6 MAU2 MDH1 MRPL42 NCAPG2 NIPSNAP1 OS9 PERP PHLDA1 PISD RAB8B RBBP7 S100A9 SLC25A30 TMEM209 TNK2 TPSAB1 TRA2B

Column: 41467_2019_9028_MOESM8_ESM.xlsx-gene_sets-Unnamed_115
Caption: 19 M2, and 14 M3 patients relative to normal bone marrow cells (n = **5**)  Supplementary Data 5
Genes (34): DLD DOCK8 EIF4A1 FAS GLS H3-3A HIGD1C HPS3 HSPA1A IRF4 ITGA2B KIDINS220 KIF14 LAT LRG1 LRRC8B MBD5 ME2 MRPS7 NCF4 NIT2 OSBPL11 PHLDA1 PLBD1 POLR3K RABGAP1 RESF1 REXO2 SAMD14 SLC35B4 TMEM60 TRIB1 TRIM24 TSPAN6

Column: 41467_2019_9028_MOESM8_ESM.xlsx-gene_sets-Unnamed_116
Caption: 19 M2, and 14 M3 patients relative to normal bone marrow cells (n = **5**)  Supplementary Data 5
Genes (35): DNAJC15 DPH3 ELANE FASTKD3 GLT8D1 H2BC11 H3-3B HILPDA HSD17B8 HSPA1B IRF8 ITSN2 KIF11 KIF15 KLF7 LCP2 LRRFIP1 LTBP1 MCM3AP MEST MSMO1 NEIL3 NPR3 OSTM1 PI16 PLD4 PPA1 RABGAP1L RFC2 SCRN3 SLC40A1 TRIM16 TSPYL5 TTI1 TUFM

Column: 41467_2019_9028_MOESM8_ESM.xlsx-gene_sets-Unnamed_117
Caption: 19 M2, and 14 M3 patients relative to normal bone marrow cells (n = **5**)  Supplementary Data 5
Genes (35): DPH5 DROSHA EMILIN2 FBXL2 GLYR1 H1-2 H2BC12 HADH HSPE1 IAH1 ITFG2 JAK3 KIF4A KIT KPNA4 LEPR LUC7L2 LUC7L3 MECOM METAP1 MYNN NHP2 NRIP1 OXR1 PILRA PLEKHM3 PPID RBM8A RFC5 SELENBP1 SLC5A3 TWSG1 TYROBP U2AF2 UBAP2

Column: 41467_2019_9028_MOESM8_ESM.xlsx-gene_sets-Unnamed_118
Caption: 19 M2, and 14 M3 patients relative to normal bone marrow cells (n = **5**)  Supplementary Data 5
Genes (34): DPP7 DUSP10 EMP3 FGA GMIP H2AC18 HAUS4 HS6ST2 IDH1 JMJD6 KCNH2 KIF9 KLF10 KYNU LEPROT LUZP1 MALT1 METTL5 MFAP3 NARF NME1 NUDT3 PABPN1 PILRB PLXDC1 PRAF2 RBPMS RPA3 SEMA4A SMIM8 UBLCP1 UCHL1 USP24 VHL

Column: 41467_2019_9028_MOESM8_ESM.xlsx-gene_sets-Unnamed_119
Caption: 19 M2, and 14 M3 patients relative to normal bone marrow cells (n = **5**)  Supplementary Data 5
Genes (34): DPPA4 DYNLT1 EPHX1 FKBP1B GNPDA1 H2AC19 HELLS HSD11B1 IDH3A IFI30 JUN KCNMA1 KLK7 LAMP2 LAPTM4B LETMD1 LY6E MAP1LC3B MICAL2 MICALL1 NDN NUDT1 OLA1 PAK2 PIM2 PLXNC1 PRPF31 RECQL RRM1 SPTLC3 UGDH UQCC2 VLDLR VNN1

Column: 41467_2019_9028_MOESM8_ESM.xlsx-gene_sets-Unnamed_120
Caption: 19 M2, and 14 M3 patients relative to normal bone marrow cells (n = **5**)  Supplementary Data 5
Genes (34): DTX1 EBP ERLIN1 FKBP6 GNPTAB HEMGN HLA-G HVCN1 IFNAR2 IFT52 KCNC4 KCNS1 LAMA4 LARP4B LDHB LGALS8 LY6G5B MAPK14 MIF MLX NDUFA9 NUF2 PAICS PAPOLA PLAUR POU2AF1 PSME3 RHOBTB1 RUVBL2 SRGAP2 UNG USP40 VPREB1 WDR49

Column: 41467_2019_9028_MOESM8_ESM.xlsx-gene_sets-Unnamed_121
Caption: 19 M2, and 14 M3 patients relative to normal bone marrow cells (n = **5**)  Supplementary Data 5
Genes (34): CILK1 DUS3L EGR1 ESYT1 FOSB GOLPH3L H1-2 HLF IFT80 IL16 KCNJ5 KEL LARP4B LAX1 LHFPL2 LMNB2 LYST MLC1 MPL NDUFB7 OIP5 PCM1 PCMTD1 PLD3 POU2F2 RANGAP1 RHOH SCD SHANK3 ST7 VASH1 VKORC1L1 VPREB3 WEE1

Column: 41467_2019_9028_MOESM8_ESM.xlsx-gene_sets-Unnamed_122
Caption: 19 M2, and 14 M3 patients relative to normal bone marrow cells (n = **5**)  Supplementary Data 5
Genes (35): DUSP22 EGR2 EVA1B FOXRED2 GOPC HLA-DMA HNRNPA0 IDS IGF1R IL27RA KDM5D KIAA0040 LATS1 LIN7C LONP1 LRRC59 MAP4K4 MCTP1 MLLT3 MPO NFIB OPN3 PCMTD2 PDE3B PLXDC2 R3HDM1 RHOJ RPE SCRN1 SIRPB1 STAT4 VCAM1 WDR35 XAF1 ZBTB46

Column: 41467_2019_9028_MOESM8_ESM.xlsx-gene_sets-Unnamed_123
Caption: 19 M2, and 14 M3 patients relative to normal bone marrow cells (n = **5**)  Supplementary Data 5
Genes (34): DUT EIF2AK2 EVI2A FRMPD1 GPALPP1 HLA-DOA HNRNPDL IER3 IL12RB2 IL6R IRAG2 KATNIP LDLRAD4 LPAR6 LSM3 MDM4 MED12L MOB4 MRPL39 NIF3L1 OSBPL1A PCNA PDE8A PRICKLE1 RAB43 RNF128 RPS28 SEPHS1 SLC14A1 STK33 TUT4 WDR48 YAE1 YES1

Column: 41467_2019_9028_MOESM8_ESM.xlsx-gene_sets-Unnamed_124
Caption: 19 M2, and 14 M3 patients relative to normal bone marrow cells (n = **5**)  Supplementary Data 5
Genes (34): DVL3 EIF2B2 F11R FUT4 GPATCH11 HLA-DQB1 HOPX IL1R2 IMMP2L INPP5B KIF13A KIF2A LMNA LPXN LRP8 LSM5 MED13L MOGAT2 MS4A3 NPEPPS P4HB PDK1 PECAM1 PRKCQ RAB7B RPL3 RUFY1 SERPINE2 SLC38A5 STYXL1 TMT1A YPEL1 ZBTB20 ZDHHC14

Column: 41467_2019_9028_MOESM8_ESM.xlsx-gene_sets-Unnamed_125
Caption: 19 M2, and 14 M3 patients relative to normal bone marrow cells (n = **5**)  Supplementary Data 5
Genes (34): DXO EIF4A2 FAM114A1 GGA3 GPN3 HLA-DRA HSPA8 IL33R IRF8 ITFG2 KIF2C KLF1 LRRC8C LUC7L3 LY6G5C LYRM7 MFGE8 MKNK1 MPP1 MTMR2 NUDC PASK PDLIM5 PIGP PSTPIP2 RAG1 RPP40 SAPCD1 SH3BP4 SLC40A1 SYPL1 ZBTB34 ZBTB38 ZMYM4

Column: 41467_2019_9028_MOESM8_ESM.xlsx-gene_sets-Unnamed_126
Caption: 19 M2, and 14 M3 patients relative to normal bone marrow cells (n = **5**)  Supplementary Data 5
Genes (34): DYM EIF4G3 GJB1 GTF2H2 HLA-DRB5 HUWE1 HYCC2 INPP5K ITGAL JAM2 KLF2 KLHL28 LYST LYZ MAFF MAGED1 MFSD2B MPO MPPE1 MTRR NUMB PDIA4 PHIP PITPNB PTGER3 RBBP4 RRM2 SAR1A SIGMAR1 SLC4A1 THAP1 ZBTB43 ZC3H6 ZMYND19

Column: 41467_2019_9028_MOESM8_ESM.xlsx-gene_sets-Unnamed_127
Caption: 19 M2, and 14 M3 patients relative to normal bone marrow cells (n = **5**)  Supplementary Data 5
Genes (33): EBF1 EIF5B GJB3 GUCA1B HLF ID2 ITGA2B ITGB2 KLF7 KLK8 LYZ MAFF MAGT1 MAP4K1 MGST2 MPST MS4A3 NAP1L1 NIBAN1 OSBPL10 PGAM1 PLD1 PLSCR1 POGLUT3 PTGIR RBM3 RRP12 SAT1 SIVA1 SMAD4 TMEM203 ZFP36 ZKSCAN1

Column: 41467_2019_9028_MOESM8_ESM.xlsx-gene_sets-Unnamed_128
Caption: 19 M2, and 14 M3 patients relative to normal bone marrow cells (n = **5**)  Supplementary Data 5
Genes (32): EBP EML4 FAM43A GLA GXYLT1 HMGA1 IFI16 ITGB3 ITPRIPL2 KDELR2 KLRG1 KMO MAN1A1 MANF MAP2K3 MAPKBP1 MITF MRPL42 MTMR10 NARS1 PAQR3 PGM2 PNISR POLI PTPN9 RBM39 RRP9 SEL1L SLFN13 SNCA TNFSF10 ZNF521

Column: 41467_2019_9028_MOESM8_ESM.xlsx-gene_sets-Unnamed_129
Caption: 19 M2, and 14 M3 patients relative to normal bone marrow cells (n = **5**)  Supplementary Data 5
Genes (30): DENND10 ECH1 EP300 GLIPR1 HNRNPAB IFI30 ITM2C KCNE3 KIF11 KMT2A KPNA3 MACROH2A1 MAP3K12 MAP3K2 MAPKAP1 MKRN1 MTMR6 MTSS1 NASP PARP12 PHB1 POU4F1 PPP1R21 RAB27B RBM4 SAPCD2 SMIM24 SPHK1 TOMM22 ZNF791

Column: 41467_2019_9028_MOESM8_ESM.xlsx-gene_sets-Unnamed_130
Caption: 19 M2, and 14 M3 patients relative to normal bone marrow cells (n = **5**)  Supplementary Data 5
Genes (30): EDC4 EPB41L2 GPM6B HERC4 HNRNPDL IGF2BP2 KCNE3 KDM5D KIF23 KSR1 LAMA4 MAP3K13 MBP MECOM MMP9 MTX2 MYH9 NCAM1 PARP2 PHF10 PPA1 PPTC7 RBM5 RGS1 SDAD1 SHC1 SPATS2L ST3GAL5 TENT5A TWSG1

Column: 41467_2019_9028_MOESM8_ESM.xlsx-gene_sets-Unnamed_131
Caption: 19 M2, and 14 M3 patients relative to normal bone marrow cells (n = **5**)  Supplementary Data 5
Genes (31): EHMT2 ERC1 GPR173 HNRNPC HOPX IGFBP7 KIF4A KIT LAMP2 LAT MBNL1 MCL1 MCM2 MFSD11 MPL MUTYH NABP1 NPR3 PEA15 PMPCA PPFIBP1 PRF1 RBMX RELCH RHOJ SDF2L1 SLC1A4 SPC25 STX11 TENT5C UBE2Z

Column: 41467_2019_9028_MOESM8_ESM.xlsx-gene_sets-Unnamed_132
Caption: 19 M2, and 14 M3 patients relative to normal bone marrow cells (n = **5**)  Supplementary Data 5
Genes (31): EIF1AX ERCC6 FAS GPR27 HOXA10 HSCB ILF2 KIF23 KLF11 KLHDC10 LEPR LLGL1 MCM5 MCTP1 ME3 MID1 MSRB3 N4BP2L2 NAIP NRIP2 PEBP1 POC1A PRICKLE1 PRKACB RFX3 RNF128 SETD6 SLC25A11 SSRP1 STX2 UCHL1

Column: 41467_2019_9028_MOESM8_ESM.xlsx-gene_sets-Unnamed_133
Caption: 19 M2, and 14 M3 patients relative to normal bone marrow cells (n = **5**)  Supplementary Data 5
Genes (31): EIF2AK1 ERCC6L2 FBN2 GPR85 HOXA7 IAH1 ILF3 KLF7 KLHL6 KNOP1 LEPROT LMF2 MCM6 METTL9 MID2 MIEF1 MXD4 NACA NBAS NTAN1 PIEZO2 POLA1 PRIM2 PROM1 RNF217 RPRD1A SFT2D2 SLC35D2 STMN1 SYNE1 USE1

Column: 41467_2019_9028_MOESM8_ESM.xlsx-gene_sets-Unnamed_134
Caption: 19 M2, and 14 M3 patients relative to normal bone marrow cells (n = **5**)  Supplementary Data 5
Genes (31): EIF2B1 ERMARD FBXL20 GRIN1 HOXA9 IDNK IMPA2 KLF9 KRCC1 KRIT1 LIN7A LMTK2 MECOM MGAT4A MIS18A MLLT3 MYCT1 NBN NCOR1 NUP43 PKN2 POLA2 PRKAR1A PSMD14 RSAD2 SATB1 SHMT1 SMARCA2 SYCE1L SYNE2 VIPAS39

Column: 41467_2019_9028_MOESM8_ESM.xlsx-gene_sets-Unnamed_135
Caption: 19 M2, and 14 M3 patients relative to normal bone marrow cells (n = **5**)  Supplementary Data 5
Genes (30): EIF3B ETS1 FCER1G GRK5 HOXB3 IFIH1 ING3 KLK8 LACTB2 LMNA LRRC14 MELK MITF MOB1A MOK N4BP2L1 NCF4 NECAP1 OLA1 PKNOX1 PPIE PRKCD PTGS2 SCIN SCPEP1 SIGMAR1 SOCS2 TAC3 TAF9B VKORC1L1

Column: 41467_2019_9028_MOESM8_ESM.xlsx-gene_sets-Unnamed_136
Caption: 19 M2, and 14 M3 patients relative to normal bone marrow cells (n = **5**)  Supplementary Data 5
Genes (31): EIF3I EZR FCN1 GRK6 HPGDS IFNAR2 INSR KRT18 LCMT2 LPAR1 LRRC41 LRRCC1 MIF4GD MKI67 MOSPD2 MRPL11 NCAPH2 NET1 NFKBIA OSBPL1A PLCL2 PPIF PTAR1 RAB11FIP2 SDC1 SEL1L SLC16A3 SON TAL1 TMCC2 ZBTB14

Column: 41467_2019_9028_MOESM8_ESM.xlsx-gene_sets-Unnamed_137
Caption: 19 M2, and 14 M3 patients relative to normal bone marrow cells (n = **5**)  Supplementary Data 5
Genes (31): EIF4G1 FGF13 GUCY1A2 HSPA14 IFT80 IRF8 LAT LIMA1 LPXN LRRC59 LSM5 MMP19 MND1 MRPL16 MS4A6A NCEH1 NFATC2IP NKTR PABIR2 PAICS PLD2 PPM1G PTPRC RAB7A SDC4 SEMA4A SLC19A1 SRP72 TANC1 TNFAIP2 ZCCHC17

Column: 41467_2019_9028_MOESM8_ESM.xlsx-gene_sets-Unnamed_138
Caption: 19 M2, and 14 M3 patients relative to normal bone marrow cells (n = **5**)  Supplementary Data 5
Genes (31): EIF4H FAM133B FGFR1 H6PD IGLL1 IKBKB IRS2 LAT2 LMO4 LRP10 LRRFIP1 LSM8 MMRN1 MNS1 MRPL46 MS4A7 NDRG1 NOTCH4 NSUN6 PAQR6 PLOD2 PPP1R14B PXK RABGAP1L SEC11C SERPINB6 SLC39A10 SRSF11 TCF19 TNK2 ZNF277

Column: 41467_2019_9028_MOESM8_ESM.xlsx-gene_sets-Unnamed_139
Caption: 19 M2, and 14 M3 patients relative to normal bone marrow cells (n = **5**)  Supplementary Data 5
Genes (31): ATOSA ELOVL1 FGFR1OP2 HAL INPP1 IPO11 ITM2B LCN2 LRIF1 LYZ MAD2L1 MAP1A MPO MRPL23 MRPS22 MYO1F NDST2 NPRL3 OGT PCM1 POGZ PSMD8 RAB27A RAD52 SELP SLC16A3 SPP1 SSBP3 TCF4 TSPAN33 ZNF394

Column: 41467_2019_9028_MOESM8_ESM.xlsx-gene_sets-Unnamed_140
Caption: 19 M2, and 14 M3 patients relative to normal bone marrow cells (n = **5**)  Supplementary Data 5
Genes (29): ELOVL5 FNDC3B HEMK1 INPP5B IPO5 JUN LGALS3 LYAR MAFF MAGOHB MAPKBP1 MRPL28 MRPL40 MYCN MYO1G NFE2L2 NSUN6 OTUD1 PCMTD2 POLL PTBP1 RAB7B RALGAPB SLC18A2 SPSB4 SUV39H1 TIMELESS TSLIG3B UBLCP1

Column: 41467_2019_9028_MOESM8_ESM.xlsx-gene_sets-Unnamed_141
Caption: 19 M2, and 14 M3 patients relative to normal bone marrow cells (n = **5**)  Supplementary Data 5
Genes (29): ELP6 FANCL FNTB INTS6 IQGAP3 JUND LGALSL LYST MAFG MALSU1 MASP2 MRPL47 MS4A3 MYL4 NABP1 NMB NUMA1 PAK1 PCNA POU5F1 PTGES3L RAB8B RBPMS SESN1 SLC1A4 SRM TAX1BP3 TIMM13 XDH

Column: 41467_2019_9028_MOESM8_ESM.xlsx-gene_sets-Unnamed_142
Caption: 19 M2, and 14 M3 patients relative to normal bone marrow cells (n = **5**)  Supplementary Data 5
Genes (27): EMCN FASTKD1 FSCN1 IRF8 ITGAV KDM5D LILRB3 MAN1A1 MBOAT2 MCM10 MRPL57 MUS81 MYO1C NCF4 OGT PAN3 PDHB PPCS RAD51 RALA RECQL SFPQ SLC41A2 SRSF2 TCF7L2 TIMM44 ZDHHC14

Column: 41467_2019_9028_MOESM8_ESM.xlsx-gene_sets-Unnamed_143
Caption: 19 M2, and 14 M3 patients relative to normal bone marrow cells (n = **5**)  Supplementary Data 5
Genes (28): ENO1 FBXO11 FZD2 ISYNA1 ITPR2 KHNYN LILRB4 MAPK6 MBP MCM3 MED1 MRPS15 MVK MYO1F NCOA3 ORAI2 OTUD1 PARP6 PDS5B PGAP4 PPIE RAD51AP1 RBL2 RGS10 SGMS1 SLC6A9 TCTA ZNRD2

Column: 41467_2019_9028_MOESM8_ESM.xlsx-gene_sets-Unnamed_144
Caption: 19 M2, and 14 M3 patients relative to normal bone marrow cells (n = **5**)  Supplementary Data 5
Genes (28): EP400 FCER1G GABARAPL1 ITGA2B ITPRIPL2 KIAA0930 LIPG MCL1 MCM4 MCTP2 MED7 MRPS2 MYO9A N4BP2L2 NETO2 P2RX1 P2RX4 PARP8 PECAM1 PPIG RAD54L RBM12B RHOBTB1 SLAMF6 SLC7A8 SZRD1 TIMM9 TMEM97

Column: 41467_2019_9028_MOESM8_ESM.xlsx-gene_sets-Unnamed_145
Caption: 19 M2, and 14 M3 patients relative to normal bone marrow cells (n = **5**)  Supplementary Data 5
Genes (28): EPHB4 FLNB GALNS IVNS1ABP JRKL KIF11 LPCAT2 MCM3AP MCM6 MED14 MGAT2 MRPS22 NAP1L1 NENF NHLRC3 P2RX7 PAX3 PDE3B PFAS PPM1F RBL1 RBM5 RHOH SLBP SLPI TARS1 TMEM143 TNFRSF21

Column: 41467_2019_9028_MOESM8_ESM.xlsx-gene_sets-Unnamed_146
Caption: 19 M2, and 14 M3 patients relative to normal bone marrow cells (n = **5**)  Supplementary Data 5
Genes (28): ERGIC3 FNBP4 GALNT3 H2BC14 JAKMIP2 KANSL1L KIT LRG1 MCM7 MED7 MGAT4A MRPS9 NCOA1 NET1 NKTR P2RY10 PBX1 PDE4DIP PHIP PPP1R26 RBMS1 RECQL4 RRM2 SLC15A2 SNAP23 TBL3 TMEM9B TOP2A

Column: 41467_2019_9028_MOESM8_ESM.xlsx-gene_sets-Unnamed_147
Caption: 19 M2, and 14 M3 patients relative to normal bone marrow cells (n = **5**)  Supplementary Data 5
Genes (29): ERLIN1 FNDC3B GAS7 H4C1 KDM2A KLF10 LRRC57 MCM8 MDFIC MED8 MGME1 MS4A3 NDC1 NFATC1 OGT PAN3 PDK1 PEA15 PHTF1 POGLUT2 PRKCH RFC3 RIOK3 RUNX1 SLC38A9 SOCS2 TCOF1 TNFRSF4 TSPYL5

Column: 41467_2019_9028_MOESM8_ESM.xlsx-gene_sets-Unnamed_148
Caption: 19 M2, and 14 M3 patients relative to normal bone marrow cells (n = **5**)  Supplementary Data 5
Genes (29): ETFB FOCAD GCNT1 H4C2 KHDRBS1 KIAA1143 KLF11 LTBP1 MCMBP MEGF9 METTL13 MITD1 MSH2 NEIL1 NFIB ORMDL1 PAPSS2 PDLIM1 PEPD PIAS1 PRSS21 RNASEH2B RNF149 SAPCD1 SLC46A3 SPP1 TGM1 TRIM8 TUFM

Column: 41467_2019_9028_MOESM8_ESM.xlsx-gene_sets-Unnamed_149
Caption: 19 M2, and 14 M3 patients relative to normal bone marrow cells (n = **5**)  Supplementary Data 5
Genes (29): BLTP2 EXOSC5 FRMD4B GFI1 H4C3 KIF15 KLF2 LTF MDH2 MEN1 MKKS MRTFA MSH5 NENF NKTR OSBPL11 PBX1 PDPK1 PEX3 PITPNB PSMD5 RNF166 RNH1 SCARB2 SLC9A7 SRXN1 TIMM13 TUSC1 U2AF2

Column: 41467_2019_9028_MOESM8_ESM.xlsx-gene_sets-Unnamed_150
Caption: 19 M2, and 14 M3 patients relative to normal bone marrow cells (n = **5**)  Supplementary Data 5
Genes (29): FADS3 GAB1 GFPT1 H4C4 KIF4A KPNB1 MAP1LC3B METTL13 MICAL2 MLEC MOSPD2 MTFP1 NIPAL2 NLK OSTM1 PCMTD2 PELI1 PHACTR2 PKD2 PTGS2 RELCH RNFT1 RNPEP SCD SNAPC3 STX3 TIMM8A UBA3 UBE2C

Column: 41467_2019_9028_MOESM8_ESM.xlsx-gene_sets-Unnamed_151
Caption: 19 M2, and 14 M3 patients relative to normal bone marrow cells (n = **5**)  Supplementary Data 5
Genes (27): FAF1 GAB3 GLIPR1 H4C6 KMT2A LAMP2 LANCL1 MINPP1 MITF MON1B MPO MTFR2 NOD1 NPC1 PABPN1 PDCD1 PHACTR4 PHF20 PORCN PWP1 RPA1 SAMSN1 SNN TGM1 TLR2 UCHL3 UHRF1

Column: 41467_2019_9028_MOESM8_ESM.xlsx-gene_sets-Unnamed_152
Caption: 19 M2, and 14 M3 patients relative to normal bone marrow cells (n = **5**)  Supplementary Data 5
Genes (27): GCC2 GLIPR2 H4C8 KRCC1 LANCL2 LY75 MIOS MOB3B MORC2 MPP1 MYEF2 NIBAN3 NPR3 NR4A3 PAK2 PDE3B PHC3 PHLDA1 POU4F1 RAB31 RPAP3 SERPINB1 SNRNP48 TGM2 TMEM109 UROD VAMP1

Column: 41467_2019_9028_MOESM8_ESM.xlsx-gene_sets-Unnamed_153
Caption: 19 M2, and 14 M3 patients relative to normal bone marrow cells (n = **5**)  Supplementary Data 5
Genes (27): FAM168B GGH GPR153 H4C9 KRR1 LAPTM4B LYN MLH1 MOK MPHOSPH8 MRPL4 MYH10 NRIP1 NSD1 PAPOLA PDE4B PIEZO2 PPIG RABL2A RRM1 SKAP2 SLC17A9 SNX10 THBS1 TMEM97 USP1 VPS53

Column: 41467_2019_9028_MOESM8_ESM.xlsx-gene_sets-Unnamed_154
Caption: 19 M2, and 14 M3 patients relative to normal bone marrow cells (n = **5**)  Supplementary Data 5
Genes (29): ABITRAM GK GPT2 H4C11 LACTB2 LAT2 LYZ MBOAT1 MND1 MRPL9 MRPS25 MS4A3 MYL6B NXPH4 OXA1L PARP8 PDGFRB PKNOX2 PLCB1 PPP1R37 RAMP1 RRM2 SLC16A3 SLC1A4 SNX22 THY1 TNFRSF18 WBP4 ZBED3

Column: 41467_2019_9028_MOESM8_ESM.xlsx-gene_sets-Unnamed_155
Caption: 19 M2, and 14 M3 patients relative to normal bone marrow cells (n = **5**)  Supplementary Data 5
Genes (28): GMEB1 GRB10 H4C12 LARS1 LCLAT1 MAFF MCEMP1 MRPS30 MTERF3 MTERF4 MYO5C OR2H2 P2RX6 PCMTD1 PDK1 PLAGL1 PLEKHM3 PRMT1 PRXL2A RBM19 RRP7A SLC25A11 SLC25A37 SNX30 TLR2 TOMM40 WDR1 ZC4H2

Column: 41467_2019_9028_MOESM8_ESM.xlsx-gene_sets-Unnamed_156
Caption: 19 M2, and 14 M3 patients relative to normal bone marrow cells (n = **5**)  Supplementary Data 5
Genes (28): FAM3C GNG10 GRN H4C13 LDHB LGALS8 MAN1A1 MCF2L MRGBP MRS2 MXD3 MYBPH MZT2A P2RY14 PABPN1 PDE3B PDZK1IP1 PLIN2 PLIN3 PROM1 RGS10 RTF2 SLC2A3 SMYD3 SOX4 TMEM158 TRMT10A WT1

Column: 41467_2019_9028_MOESM8_ESM.xlsx-gene_sets-Unnamed_157
Caption: 19 M2, and 14 M3 patients relative to normal bone marrow cells (n = **5**)  Supplementary Data 5
Genes (28): FANCA GNPTAB GSR H4C14 LIMA1 LMO4 MCL1 MCTP1 MRPL15 MSRB2 MYF6 NAA38 NADK PACRG PARP6 PDK1 PEAR1 PLOD1 PNP PSMD12 RHOQ RUVBL1 SLC30A1 SOCS2 SPIB TMEM51 TRPM4 ZFR

Column: 41467_2019_9028_MOESM8_ESM.xlsx-gene_sets-Unnamed_158
Caption: 19 M2, and 14 M3 patients relative to normal bone marrow cells (n = **5**)  Supplementary Data 5
Genes (28): FARS2 GOLGB1 H4C15 LMNB2 LRCH3 MACROH2A1 MDFIC MED12L MRPL35 MTAP MYH11 NAALADL1 NAT9 PAIP1 PBX1 PDLIM5 PEX11A PML PRDM2 PSMG2 RNASEH2B SAE1 SLC39A6 SOX4 SRPK2 TNFRSF18 TSEN2 ZMYND11

Column: 41467_2019_9028_MOESM8_ESM.xlsx-gene_sets-Unnamed_159
Caption: 19 M2, and 14 M3 patients relative to normal bone marrow cells (n = **5**)  Supplementary Data 5
Genes (28): FBXW2 GOLIM4 H4C16 HBA1 LMO2 LTN1 METAP2 MRPS14 MTERF3 MYOC NANS NCAPG2 PAPPA2 PDCD2 PEX11G PIK3R2 POLR3K PRKAB2 RAB11FIP2 RNF24 SAPCD2 SLC4A7 SPARC SRSF3 TMT1A TNFRSF9 TUBA8 ZNF394

Column: 41467_2019_9028_MOESM8_ESM.xlsx-gene_sets-Unnamed_160
Caption: 19 M2, and 14 M3 patients relative to normal bone marrow cells (n = **5**)  Supplementary Data 5
Genes (28): FCGRT GOSR1 HBA2 HNRNPL LRRC34 LUC7L3 MFGE8 MRPS17 MTF1 NARF NASP NCK2 PAX5 PDE4C PHF20L1 PNISR PPIL2 PROK2 RABGAP1 RNLS SF3B3 SLC6A6 SPRY1 TACC3 TMT1A TNFSF14 TUFM ZP3

Column: 41467_2019_9028_MOESM8_ESM.xlsx-gene_sets-Unnamed_161
Caption: 19 M2, and 14 M3 patients relative to normal bone marrow cells (n = **5**)  Supplementary Data 5
Genes (27): FEN1 GPATCH11 HBEGF HNRNPU LSM4 MANBA MFHAS1 MFSD1 MRPS28 N4BP1 NCAPG2 NCAPH2 NDUFA13 PCBP3 PEX5 PIK3IP1 PPP1R21 PRKX PRRC2C RBBP6 RPS6KA4 SHMT2 SMG1 SPTBN1 TBC1D9 TPH1 UBL4A

Column: 41467_2019_9028_MOESM8_ESM.xlsx-gene_sets-Unnamed_162
Caption: 19 M2, and 14 M3 patients relative to normal bone marrow cells (n = **5**)  Supplementary Data 5
Genes (27): FGD5 GPATCH2L HCST HOPX MAP3K13 MAP4K5 MGAT2 MITF MRPS33 NABP1 NCAPH NDST2 NDUFS1 PDCL3 PFKP PINK1 PPP1R9B PROS1 PSME4 RER1 RRAS2 SLC25A39 SNAP23 SRP72 THBD TPSAB1 UQCR10

Column: 41467_2019_9028_MOESM8_ESM.xlsx-gene_sets-Unnamed_163
Caption: 19 M2, and 14 M3 patients relative to normal bone marrow cells (n = **5**)  Supplementary Data 5
Genes (27): FGGY GPATCH8 HGF HOXB3 MAP7 MCL1 MMP8 MPO MSRB2 NAPEPLD NDC80 NEB NEDD4L PDE11A PHF3 PISD PPTC7 PRPSAP2 PTBP2 RGS10 RUNX1 SLC29A1 SNX30 SSBP3 THEMIS2 TPSB2 VASH1

Column: 41467_2019_9028_MOESM8_ESM.xlsx-gene_sets-Unnamed_164
Caption: 19 M2, and 14 M3 patients relative to normal bone marrow cells (n = **5**)  Supplementary Data 5
Genes (27): FHIT GPCPD1 HGSNAT HOXC4 MAST4 MED7 MMP9 MRPS27 MTFR2 NAT1 NDN NEK11 NEURL1 PDE4B PIEZO2 PLEKHA2 PRIM2 PRRX2 PTPRE RPAIN S100A10 SNRNP25 SOS2 STAM2 TIFA TRMT10A WDR4

Column: 41467_2019_9028_MOESM8_ESM.xlsx-gene_sets-Unnamed_165
Caption: 19 M2, and 14 M3 patients relative to normal bone marrow cells (n = **5**)  Supplementary Data 5
Genes (27): FIS1 GPR183 HOMER1 HSP90B1 MCM2 MGAT4A MPL MYCBP MYL12A NDC80 NDUFAF2 NENF NFYC PHLDA3 PIGZ PLSCR4 PRKAR1A PTBP3 PTPRM RRAGD SCARF1 SNRPB SP1 STAR TIFAB TRPM4 WDR46

Column: 41467_2019_9028_MOESM8_ESM.xlsx-gene_sets-Unnamed_166
Caption: 19 M2, and 14 M3 patients relative to normal bone marrow cells (n = **5**)  Supplementary Data 5
Genes (27): ENTR1 FKBP4 GPR75-ASB3 HOMER3 HSPA4 MCM3 MGME1 MS4A2 MYOM2 NCAPG NDUFAF7 NDUFB8 NFIB NMT1 PI4KB PIKFYVE PLXNC1 PRKCA PTGS1 PTS RREB1 SPAG5 SPPL2A STAT1 TLR3 TUBA8 WDR55

Column: 41467_2019_9028_MOESM8_ESM.xlsx-gene_sets-Unnamed_167
Caption: 19 M2, and 14 M3 patients relative to normal bone marrow cells (n = **5**)  Supplementary Data 5
Genes (27): FLII GPHRA HS3ST3B1 HSPA8 MCM5 MICB MSRB3 NACA NDC80 NEK1 NELFE NFX1 NOSIP PIK3C3 PKN2 PNRC1 PSAP PTPRN2 PXK RRM2 SEC14L1 SPC25 SRSF4 TBXA2R TMEM164 TWF1 YDJC

Column: 41467_2019_9028_MOESM8_ESM.xlsx-gene_sets-Unnamed_168
Caption: 19 M2, and 14 M3 patients relative to normal bone marrow cells (n = **5**)  Supplementary Data 5
Genes (27): DDI2 FN3KRP HBEGF HTR2A HVCN1 MCM6 MICU3 MTA3 NAMPT NDUFAF1 NFIA NHLRC3 NKTR NOVA2 PIK3CD PLAUR PRNP PTAFR PXN QPCT SEMA4F SRD5A1 SSH2 TCF3 TMEM243 UPP1 ZBP1

Column: 41467_2019_9028_MOESM8_ESM.xlsx-gene_sets-Unnamed_169
Caption: 19 M2, and 14 M3 patients relative to normal bone marrow cells (n = **5**)  Supplementary Data 5
Genes (25): FOXM1 HCST HYOU1 IBA57 MDFIC MOB1A MXD1 NAP1L1 NEK2 NHP2 NIFK NLRP2 NPR3 PLAG1 PLOD2 PTAR1 RAB27B RARG RSL1D1 SSRP1 STAM2 TCF4 TMEM255A VASH1 ZNF106

Column: 41467_2019_9028_MOESM8_ESM.xlsx-gene_sets-Unnamed_170
Caption: 19 M2, and 14 M3 patients relative to normal bone marrow cells (n = **5**)  Supplementary Data 5
Genes (26): FOXO1 HEATR5B IDS IFITM2 MECOM MON2 MXD4 NBR1 NIF3L1 NIPAL3 NIT2 NOP2 NR2C2 PLCE1 PLSCR4 PTBP3 RAB37 RASA1 RASGRP3 RUNX1 SERINC3 STMN1 STX16 TFDP2 TP53INP1 VTI1A

Column: 41467_2019_9028_MOESM8_ESM.xlsx-gene_sets-Unnamed_171
Caption: 19 M2, and 14 M3 patients relative to normal bone marrow cells (n = **5**)  Supplementary Data 5
Genes (26): FOXRED2 HELLS IFT122 IGF1R MEF2C MORF4L2 MYCN NCOA1 NIP7 NLK NME1 NOS1 NR4A3 PLEK PMS2 PTPN22 RAB43 RASGRP2 RBM14 SCAF4 SFPQ SUPT16H TBC1D2B TFPI TRA2A XBP1

Column: 41467_2019_9028_MOESM8_ESM.xlsx-gene_sets-Unnamed_172
Caption: 19 M2, and 14 M3 patients relative to normal bone marrow cells (n = **5**)  Supplementary Data 5
Genes (25): FASTKD4 FRMD6 HELZ IGFBP2 IGFBP5 MELK MPHOSPH8 MYCT1 NCOA4 NIT2 NME7 NSD1 NUFIP2 NUMA1 PNO1 PNPLA2 PTPRC RAB4A RBCK1 RGS1 SGSM3 TBC1D8 TM4SF1 TRA2B XDH

Column: 41467_2019_9028_MOESM8_ESM.xlsx-gene_sets-Unnamed_173
Caption: 19 M2, and 14 M3 patients relative to normal bone marrow cells (n = **5**)  Supplementary Data 5
Genes (26): GALNT14 HERC2 IGFLR1 IKBKE MFSD6 MRPS25 N4BP2L1 NDUFA1 NKAIN2 NOL7 NSDHL NUP210 NXF1 POGLUT1 POLB PTPRJ RALGPS2 RGS2 RNF121 SERPINB1 SKAP2 TCF19 TLR2 TOMM20 TRIB2 ZMAT3

Column: 41467_2019_9028_MOESM8_ESM.xlsx-gene_sets-Unnamed_174
Caption: 19 M2, and 14 M3 patients relative to normal bone marrow cells (n = **5**)  Supplementary Data 5
Genes (25): GALNT2 HIBCH IL10RB IL17RA MLLT3 MRPS30 NCAM1 NFIL3 NOC3L NOP56 NTF3 ODF1 OMA1 POLQ PPP1CB PXK RBM39 RIMKLB ROGDI SETD6 SLC1A7 SLC9D1 TIMELESS TRA2A TUBB2B

Column: 41467_2019_9028_MOESM8_ESM.xlsx-gene_sets-Unnamed_175
Caption: 19 M2, and 14 M3 patients relative to normal bone marrow cells (n = **5**)  Supplementary Data 5
Genes (25): GANAB HIGD1A IL11 IL2RG MMD MRPS31 NCEH1 NIF3L1 NOM1 NPM1 NUP210 OSGEPL1 PAPOLG POU2F2 PPP1R13B RAB11FIP3 REC114 RIPK2 RPL17 SLC25A36 SLC39A6 TMEM106A TMEM109 TRH TUBGCP4

Column: 41467_2019_9028_MOESM8_ESM.xlsx-gene_sets-Unnamed_176
Caption: 19 M2, and 14 M3 patients relative to normal bone marrow cells (n = **5**)  Supplementary Data 5
Genes (25): CDC50A GAPDH H3C7 IL13RA1 IL4R MN1 MRPS5 NDRG1 NME7 NOP16 NUCKS1 OSBPL10 OXR1 PCSK1N PPP1R14B PPP2R5A RAB27A REC8 RNF19B RRAS2 SLC25A37 SMARCA4 TMEM138 TSC22D1 USP14

Column: 41467_2019_9028_MOESM8_ESM.xlsx-gene_sets-Unnamed_177
Caption: 19 M2, and 14 M3 patients relative to normal bone marrow cells (n = **5**)  Supplementary Data 5
Genes (25): GID8 HLA-DMB IL13RA2 IL6R MND1 MTERF2 NDRG2 NOL7 NR2C2AP NUDC PABPC1L PABPC4 PDE4C PEDS1 PPP2R1B PPP6R2 RAB8B RNF103 RRN3 RUVBL2 SLC25A44 SMC5 TMF1 TTC3 VLDLR

Column: 41467_2019_9028_MOESM8_ESM.xlsx-gene_sets-Unnamed_178
Caption: 19 M2, and 14 M3 patients relative to normal bone marrow cells (n = **5**)  Supplementary Data 5
Genes (25): GLRX5 HMBOX1 IL16 INO80D MNS1 MTERF3 NDST2 NOP16 NSF NUDT1 PAK4 PAPOLG PDK3 PRDM14 PRDX6 RBL2 RNF144B RSAD2 S100A10 SKIC3 SLC27A2 SMIM7 TMEM201 TNRC6B VPREB1

Column: 41467_2019_9028_MOESM8_ESM.xlsx-gene_sets-Unnamed_179
Caption: 19 M2, and 14 M3 patients relative to normal bone marrow cells (n = **5**)  Supplementary Data 5
Genes (25): GNAI3 HNRNPUL1 IL2RB INTS6 MPEG1 MTF1 NFE2L2 NPEPL1 NUCKS1 NUDT11 PCGF1 PDXK PFDN6 PREP PRKAR1B RBM5 RNF166 S100A10 SCN9A SLC35A1 SMYD3 TOP2A TOR1AIP1 TWF1 VPREB3

Column: 41467_2019_9028_MOESM8_ESM.xlsx-gene_sets-Unnamed_180
Caption: 19 M2, and 14 M3 patients relative to normal bone marrow cells (n = **5**)  Supplementary Data 5
Genes (25): GPATCH3 HNRNPUL2 IL5RA IRX1 MS4A6A MTIF3 NFIL3 NPR3 NUDCD1 NUF2 PCYT2 PEX12 PGK2 PRKCQ PRND RBMS1 RNF180 S100A16 SF3B1 SLC35C1 SOX4 TPP1 TPX2 U2AF2 YPEL2

Column: 41467_2019_9028_MOESM8_ESM.xlsx-gene_sets-Unnamed_181
Caption: 19 M2, and 14 M3 patients relative to normal bone marrow cells (n = **5**)  Supplementary Data 5
Genes (25): GPI HOOK3 IQCK ITGA5 MMUT MSH2 NMB NR3C1 NUF2 ORC1 PDE4B PHACTR2 PHKG1 PRKG2 PROM1 RCBTB2 RPRD1A S100B SFI1 SLC4A7 SPARC TRAT1 TRIP6 UBE4B YPEL3

Column: 41467_2019_9028_MOESM8_ESM.xlsx-gene_sets-Unnamed_182
Caption: 19 M2, and 14 M3 patients relative to normal bone marrow cells (n = **5**)  Supplementary Data 5
Genes (25): GPS1 HPGDS IRF8 ITM2A MSI2 MYNN NOXRED1 NR4A2 NUP205 ORC3 PDGFB PHAX PIEZO2 PROS1 PSMD4 REEP3 RPS24 S100Z SFSWAP SLC6A12 SPATA20 TRIQK TST USP14 ZBTB20

Column: 41467_2019_9028_MOESM8_ESM.xlsx-gene_sets-Unnamed_183
Caption: 19 M2, and 14 M3 patients relative to normal bone marrow cells (n = **5**)  Supplementary Data 5
Genes (25): GPX4 HUWE1 IRGC ITPR2 MTFP1 N4BP1 NPL NR4A3 NUP37 OXCT1 PDZD8 PHF23 PIGO PRRC2C PTK2 RIOK3 SAMD8 SATB1 SHC1 SMARCC2 SRP72 TTF2 TYROBP VAMP3 ZBTB46

Column: 41467_2019_9028_MOESM8_ESM.xlsx-gene_sets-Unnamed_184
Caption: 19 M2, and 14 M3 patients relative to normal bone marrow cells (n = **5**)  Supplementary Data 5
Genes (24): GSKIP ID2 IRS2 JAG1 MYEF2 N4BP2L1 NUCB2 OPN3 PAICS PER1 PIGM PIP5K1B PSTPIP2 PTPRE RNASET2 SAT1 SELP SIDT2 SMYD3 STAR TUBB TUT4 UBE2H VDAC3
